Paper: PMC8576699
Gene lists read by software from the paper's tables and supplementary files (Rummagene). Names were converted to human gene symbols, whatever the organism studied; row order is not kept.

Column: atm-09-20-1575.nxml--Gene
Genes (7): HDAC1, SOCS3, MCL1, CDK2, STAT3, AKT1, BCL2
